Gene lists read by software from the paper's tables and supplementary files (Rummagene). Names were converted to human gene symbols, whatever the organism studied; row order is not kept.

Genes (644): DOCK7, HNRNPA2B1, ACTL6A, KNOP1, CCDC6, G3BP2, RBM14, XRCC5, RCC2, VIRMA, YWHAE, RWDD1, HNRNPA3, LARP7, SYNCRIP, NEK9, MFAP1, PPM1G, UBXN7, ATP2B4, CWC27, TXLNG, WBP11, HELLS, CPSF7, GINS4, NSUN2, WASHC2A, SNX12, NXF1, GCLC, ELOA, MTA2, CAPRIN1, GNL3, LRBA, IRF2BPL, DDX21, SART1, PTBP1, ILKAP, UHRF2, NAA15, SERBP1, TASOR, AP2B1, MYH9, REPS1, EIF2A, MCMBP, RPL13, DTL, NONO, NCOA5, TFG, ILF3, CDC73, PRPSAP2, EFTUD2, YBX1, NCAPD3, ZC3H11A, ELAVL1, AAK1, LTV1, TDP1, SCRIB, RPS10, ZFR, DDX3X, BTF3, COPS6, DDX5, TRMT1L, DYNC1I2, UBE4A, TP53BP1, RNASEH2B, HNRNPF, ARPC5, PHGDH, MICAL1, DBN1, SMC2, SRRM2, ADD1, COPB1, PKN1, PHIP, DYNC1H1, IMP4, PARN, VTI1B, ADAR, HMGCS1, SEC24A, RBM25, GCN1, USP10, PLCG1, HAUS5, NKRF, FAM120A, SCYL2, NOL8, TRIM33, NUP153, XRCC4, FAM169A, CDKN2AIP, KTN1, SAE1, UTP14A, TRIP12, POLA1, YTHDF3, HNRNPU, TIMM50, IQGAP2, GOLGA3, MAP2K1, HNRNPK, BNIP2, VPS13C, ARCN1, RANBP3, CLTA, HSPA4, WTAP, NUP205, COPA, PRPF31, UBE2O, HSPA8, PLEC, DBNL, VIM, PSMC6, ANP32A, PSMC5, CHAMP1, GAPVD1, DNAJC9, DDX10, HAUS6, RBM15, SNRNP70, RBM28, AKAP8, IMMT, FERMT3, NSF, CASP3, YARS1, NUMA1, YBX3, ARHGEF1, YWHAQ, DCAF1, CFDP1, EIF5B, GPN1, RPA1, EIF2D, CPSF6, NPM1, COX4I1, SEC23IP, ABCF2, XRN2, RRP12, SATB1, SEC24B, ARHGAP4, LRRFIP1, BICD2, GNL2, TBC1D15, TYMS, LIG1, LYAR, NUP50, SRPK1, ATAD1, SNRNP200, BAZ1A, U2SURP, RANBP2, THOP1, UBE4B, HSP90AB1, DDX24, TARBP1, PSMC3, NAT10, PQBP1, PPP1R12A, GSN, TMPO, AP2A2, DCTN2, DDX1, RPS3A, RPL15, CNOT3, WASF2, WDR70, LRRC47, HNRNPUL1, CCAR1, LRRFIP2, IGF2BP1, SRSF4, NCK1, SLC12A2, LNPEP, RAD23B, PSMC1, BCLAF1, CTDSPL2, TMX2, KHDRBS1, ALYREF, DDX18, CDK11A, BOD1L1, CNOT1, ANP32B, KIF11, NAPG, SPAG9, DKC1, MTDH, METAP1, RAB11B, OGFR, SSB, UBAP2L, ZC3H14, ABCF3, SMC4, PWP2, VAV1, RIPK1, PAXBP1, MLH1, RSRC2, STX12, CEBPZ, XPNPEP1, DOCK2, EPRS1, SRSF1, HBS1L, SH3KBP1, CHAF1A, GBF1, RUFY1, RPL4, CASP2, GRK2, WDR36, POLR1G, USP5, HNRNPUL2, LMNB1, MAGED2, AKAP8L, KHSRP, DHX30, RPSA, WDHD1, GABPA, ABR, TXLNA, EEA1, EIF3J, NASP, RCSD1, TTC1, CDC27, HNRNPA1, ZRANB2, LBR, CLASP1, NMT1, CDC123, HNRNPA0, WARS1, NBAS, ACBD3, PHAX, PPP1R7, NACA, CCDC124, BRIX1, NUDC, POGZ, DHX8, SRP72, IARS1, TPR, PNN, ROCK1, RB1, EIF3F, EIF4H, PSME3, LCK, ZC3H13, DCTN1, NCAPH, ZNF638, TRA2A, NUFIP2, TTI1, PFKP, PSMD4, GIGYF2, CPSF1, SMC1A, RPL12, CWC22, RBM39, GRIPAP1, U2AF2, MAVS, FXR1, PLIN3, STRAP, THRAP3, KARS1, POLD3, TLK2, CHD4, VAMP7, SUPT6H, HSPH1, STRN3, PRKAR1A, INTS13, RPRD2, GPKOW, MAP2K2, CD2AP, PPP1CA, GEMIN5, NUP98, MKI67, KPNB1, MCM2, CLASP2, SYNE2, SEPTIN7, NHERF1, ACIN1, SCAF11, DNMT1, GTF2B, LARP1, GMIP, THUMPD3, SUGT1, PCM1, LAS1L, HNRNPR, RPL14, PARP10, FXR2, SLC25A11, SUPT16H, EDC4, ZC3H15, GAK, MACF1, FMNL1, DBR1, SSRP1, EPB41, DRAP1, RRP1, MATR3, GMPS, BCL11B, HTT, CHMP7, SF3B1, TCOF1, SPTAN1, ZC3HC1, PPP6R1, LRSAM1, SF3A1, BUD13, CASP8, MSN, ZAP70, EEF1A1, RTF1, RPL7A, CACYBP, XAB2, HSP90AA1, ESYT1, HNRNPL, BAZ1B, HCLS1, YTHDF2, KPNA4, THOC2, UBTF, CEP97, ATXN2L, ARHGAP30, DNM2, DICER1, PABPC1, OSBPL8, EIF3G, RAD21, ARHGDIB, TOR1AIP1, CHD1, TERF2IP, STK4, SMARCE1, ABCC1, SF3B2, HTATSF1, PYM1, DDX47, UBA6, NUCLEOLIN, FNBP1, CGN, EP400, SPN, CLINT1, BLM, SNAP23, PDAP1, RFC1, SAFB, SNAP29, PABPN1, NOP2, DHX37, KPNA1, CDC5L, CIAPIN1, NIPBL, PPFIA1, EIF4G2, AP2A1, PPP6R3, STK24, EIF4A1, ITCH, TOP1, PUS7, CDC40, MCM5, CSTF3, KIF2A, CUL4B, MYBBP1A, G3BP1, WDR33, TDRKH, APBB1IP, GART, DFFA, RGS10, SPTBN1, CDK6, DOCK10, PSIP1, BRD4, ERCC5, ARMC10, TRIM28, DDX27, ATP6V1B2, UBR4, CTBP1, EIF3B, HEATR3, CKAP5, COPB2, SND1, NELFA, ARFGEF1, SUB1, RRM2, PAK2, NELFCD, GAMT, DDX42, EIF2AK2, DHX9, CTR9, INTS9, GTF3C1, IWS1, CAMK2G, USP47, ARHGAP45, RECQL, NT5C2, HNRNPH1, RPAP3, DHX38, DHX15, POP1, PSMD1, LASP1, BCAP31, SIN3A, RBM17, CAND1, DNM1L, GOPC, TUT1, ATG3, SMARCC1, STAT5B, PLRG1, SRSF9, YWHAB, HDGF, SNX2, DDX50, DNAJC8, NHLRC2, EVL, RANBP9, PRDX6, PSMD3, BRD1, SMARCA5, RASA1, UPF1, AHSA1, PCBP1, MACROH2A1, GPATCH4, NCBP1, NCBP3, EXOSC9, TNPO1, PRKAA1, WNK1, CCDC86, PPP3CB, EIF3A, WBP2, PDCD11, LMNB2, CAD, BID, BTAF1, BMS1, SRRT, RALY, C9orf78, ETFB, ARGLU1, NEMF, PARP1, RPS3, MYO1G, ADNP, CCT4, ARHGEF2, HMOX2, TELO2, NCAPD2, POLD1, PTPRCAP, WDR44, PSMD12, NCAPG, HSPA4L, PEX19, PRPSAP1, AP3D1, STAT1, MCM6, AHCTF1, ARHGAP1, MCM4, CCAR2, VPS4A, VPS4B, STX7, HDGFL2, TSR1, EIF2S1, FANCD2, RASAL3, PSMC2, ATAD2, TBL1XR1, MED1, SYMPK, HNRNPH3, PSPC1, CCT2, KPNA2, TARDBP, SET, ARID2, INF2, RTN4, CCNT1, ZNF24, GTPBP4, STIM1, C1orf35, FUBP3, RBM26, CEP131, GRAP2, PSMA5, EIF4B, CDK5RAP3, ZGPAT, PPAN-P2RY11, KIF4A, PXMP2, DDX51, NUP93, MAP4, PUM1, MTA1, MYO18A, CARMIL2, CHERP, CXorf38, CASP6, RBMX, ETS1, NOP14, ELF1
Column: supp_M112.024679_mcp.M112.024679-4.xlsx-All_SubstratesPLUSInformation-ENSG
Caption: Suppl Table S1

Genes (334): EIF3A, POLD1, CFDP1, CAMK2G, SCAF11, DTL, NCBP3, IMP4, ARHGAP4, HELLS, HAUS6, PGAM5, HDGF, XPNPEP1, AHCYL1, CNOT3, CEBPZ, DBN1, YBX1, RASAL3, ADNP, PUM1, GTPBP4, ABCF1, BRD1, CDKN2AIP, MED1, NEMF, INF2, RPRD2, EP400, RPS3, PQBP1, ACBD3, RECQL, RUFY1, ADD1, ERCC5, ARGLU1, CARMIL2, WDR36, TERF2IP, RAB11B, SMARCE1, KIF11, SNRNP200, CTDSPL2, DHX15, TDRKH, USP47, NIPBL, HNRNPUL1, SUB1, XRN2, EEA1, DYNC1H1, ATAD1, FUBP3, MAP4, NHERF1, GRK2, TLK2, KIF4A, CNOT1, STIM1, NT5C2, CHD1, UBE4A, GSN, CDC40, UHRF2, GPATCH4, WBP2, DDX47, DNMT1, CTR9, DCTN1, VAMP7, HSPA4L, PPP3CB, PPM1G, CTBP1, CDK11B, SUPT6H, RBM8A, LIG1, BICD2, KNOP1, BOD1L1, SNAP23, SMARCA5, THOP1, SLC12A2, IGF2BP1, UBA6, ZNF638, FAM169A, TRA2A, BUD13, ZC3H11A, BAZ1A, CAD, STX7, MTA2, UBE4B, OGFR, GMIP, CSTF3, CCDC86, ARHGAP45, EEF1G, MAGED2, HNRNPU, RPA1, DDX10, EIF3B, ATG3, WARS1, NUDC, CHERP, HNRNPF, NSF, METAP1, ELOA, HDGFL2, NCK1, RRP1, BLM, DCTN2, ARID2, RBM25, DNAJC9, CDC123, BMS1, SUPT16H, ZFR, BRD4, CDC73, DOCK7, DYNC1I2, YTHDF3, PSMC6, SMC1A, CPSF1, ATXN2L, TRIP12, TRMT1L, ZRANB2, ZC3H13, ARHGAP30, PSMD4, HNRNPL, DDX27, NUFIP2, HTT, PEX19, PSMD12, DNAJC8, PPP1CA, PHAX, PTPRCAP, HEATR3, WBP11, EXOSC9, TDP1, PPFIA1, EIF3F, ZNF24, SSB, STRAP, NCOA5, DHX38, CAPRIN1, TXLNG, RRM2, AP3D1, PABPC4, POLR1G, MYO18A, OSBPL8, ZC3HC1, CWC22, CHAF1A, AHCTF1, DHX37, EIF4G1, ARPC5, HAUS5, DDX51, TASOR, RBM17, HBS1L, XRCC4, SYMPK, EFTUD2, ATP6V1B2, AKAP8L, CASP6, HNRNPA3, NCAPG, COX4I1, CEP97, DICER1, GNL3, SLC25A11, ETS1, STRN3, SPN, VAV1, DDX39B, FXR2, CLASP2, DDX24, EPB41, KPNA2, CWC27, DOCK10, CUL4B, CASP2, THOC2, MCM5, IRF2BPL, DDX18, DDX50, PWP2, POGZ, COPB1, TIMM50, ATAD2, VPS52, SMC4, NAPG, EIF2D, VPS4A, PARP10, ARMC10, DNM1L, CDC5L, GINS4, RWDD1, CAND1, PSMC2, EIF2A, LARP7, NOL8, AKAP8, SYNCRIP, THRAP3, POLD3, PLRG1, SCYL2, ARFGEF1, GAMT, SASH3, AHSA1, TARBP1, RASA1, POP1, BTAF1, BAZ1B, LRSAM1, CCDC124, WDR44, PYM1, DFFA, STAT5B, GOPC, AP2A2, ARHGAP1, DRAP1, APBB1IP, NAT10, RPL13, LNPEP, RSRC2, RNASEH2B, INTS9, CASP8, RIPK1, MYO1G, WASF2, ACIN1, VTI1B, PLCG1, STK24, SEC24B, PRPF31, CUX1, TNPO1, ABCF3, RPL12, SPTAN1, CGN, MFAP1, FANCD2, CLASP1, LTV1, CCDC6, KIF2A, PCM1, BRIX1, ARHGEF2, MACF1, LBR, SYNE2, CCNT1, ABCC1, PSMC5, CXorf38, RBM39, PSMC1, PUS7, YBX3, TMX2, PSMA5, DBR1, ABCF2, EDC4, ABR, EIF2AK2, LCK, PAXBP1, UBXN7, SRSF4, AAK1, CHMP7, WDR70, TFG, GNL2, DDX42, UTP14A, GIGYF2, MAP2K1, RIOX1
Column: supp_M112.024679_mcp.M112.024679-1.xlsx-Results_1-350-Gene_Names
Caption: Suppl Table S1

Genes (326): RFC1, SF3B1, NKRF, PSIP1, NMT1, MTDH, CHD4, HSPA4, NOP14, ANP32B, SNX2, MAP2K2, MKI67, TYMS, LRRFIP1, DHX30, ZC3H14, RPSA, PARP1, GEMIN5, ESYT1, ROCK1, NCAPD3, GCLC, PSMD3, SNRNP70, UPF1, MCMBP, KARS1, SF3A1, LYAR, RALY, GAK, BCL11B, RAD23B, COPB2, HSP90AA1, EIF4B, HNRNPH1, NOP2, ZC3H15, SRSF1, MTA1, CCT2, PTGES3, PPP1R12A, UBTF, DNM2, RBM26, SERBP1, PTBP1, MACROH2A1, RBM28, IARS1, DBNL, HSPH1, TRIM28, DCAF1, RGS10, SNX12, GRAP2, SND1, LMNB1, PLEC, DOCK2, TP53BP1, DKC1, LRRC47, SMARCA4, NPM1, PABPC1, TELO2, HMGCS1, COPS6, NUP98, MAVS, SIX6, LARP1, DDX5, PPP6R1, PRKDC, CLINT1, RAD21, EVL, ALYREF, NUP153, NBAS, HNRNPH3, CHAMP1, MDC1, REPS1, GBF1, DDX17, CACYBP, NEK9, CDC27, HNRNPR, SET, RTN4, POLA1, WTAP, PRPSAP2, HMOX2, HTATSF1, LRRFIP2, CCAR1, KPNA1, LRBA, SSRP1, MICAL1, PRKAR1A, GABPA, MYBBP1A, SRPK1, DDX1, SCRIB, EIF2S1, VPS13C, IQGAP2, PDCD11, SEC23IP, HNRNPK, NCAPH, GTF2B, KTN1, IMMT, KPNA4, THUMPD3, SATB1, NUP93, G3BP2, PLIN3, CPSF6, PFKP, FXR1, BCLAF1, YWHAE, PSMC3, SAE1, SRP72, PSPC1, GRIPAP1, PARN, KHSRP, PRDX6, PAK2, CKAP5, BAG6, GTF3C1, CDK5RAP3, RBMX, FNBP1, HSP90AB1, ILF3, SART1, USP5, RCSD1, GOLGA3, SUGT1, NCAPD2, STAT1, ATP2B4, RPL4, HNRNPA0, FMNL1, ETFB, AP2B1, BTF3, SRRT, NELFCD, CD2AP, SPTBN1, U2AF2, IST1, RPL15, YWHAQ, GAPVD1, COPA, NSUN2, EPRS1, RBM14, USP10, TSR1, TXLNA, G3BP1, UBR4, RANBP3, TTC1, STX12, PRRC2A, RPAP3, KHDRBS1, PRKAA1, VIM, EIF4G2, SPAG9, GPKOW, ILKAP, CLTA, EEF1A1, ARHGDIB, GTF2I, SAFB, EIF5B, PNN, AP2A1, EIF4A1, TPR, SNAP29, FAM120A, TRIM33, ANP32A, RB1, NUCLEOLIN, SH3KBP1, PSMD1, C9orf78, TBL1XR1, MCM4, VIRMA, VPS4B, TOR1AIP1, PHIP, ARCN1, PABPN1, GNL1, TTI1, NUP205, TBC1D15, HSPA8, CCAR2, GMPS, EIF3J, DHX9, HNRNPA1, TCOF1, CDK6, LASP1, BCAP31, MATR3, YTHDF2, YWHAB, RPS3A, NONO, ACTL6A, RTF1, SRSF9, TAF15, BID, PKN1, MLH1, EIF3G, ZGPAT, IWS1, NASP, CCT4, SEC24A, RANBP9, LAS1L, HCLS1, SEC22B, HNRNPUL2, GCN1, RANBP2, RPL7A, UBE2O, UBAP2L, LMNB2, SF3B2, NUP50, FUBP1, XRCC5, RRP12, PPP6R3, RBM15, NXF1, BOP1, RPS10, ITCH, PDAP1, MYH9, SRRM2, PCBP1, YARS1, U2SURP, TARDBP, MCM6, WDR33, PPP1R7, SMC2, NACA, PSME3, SIN3A, ELF1, DDX3X, C1orf35, PHGDH, CPSF7, CASP3, TOP1, RPL14, EIF4H, RCC2, HNRNPA2B1, NELFA, PPAN-P2RY11, WDHD1, PRPSAP1, FERMT3, SMARCC1, ARHGEF1, ADAR, MSN, TMPO, DDX21, NHLRC2, XAB2, CNN2, GART, DHX8, NCBP1, KPNB1, CIAPIN1, NAA15, RIF1, MCM2
Column: supp_M112.024679_mcp.M112.024679-1.xlsx-Results_351-693-Gene_Names
Caption: Suppl Table S1

Genes (662): ABCF1, CDC5L, GTF2I, TSR1, EIF3B, WTAP, TNPO1, MYO1G, PPP6R3, PARP10, CPSF1, BTF3, EIF4G2, DNM1L, SNAP23, DDX47, RTF1, METAP1, POP1, CHAF1A, GMIP, PRPSAP1, NHLRC2, PHGDH, AP2A2, ARHGDIB, PLIN3, DDX42, MAP4, NEMF, RAD23B, ARMC10, RUFY1, PUM1, TPR, EEF1A1, VPS52, WBP11, LASP1, EIF2AK2, ARHGEF1, ZRANB2, MAP2K2, YTHDF2, CCT4, RFC1, WBP2, SPTAN1, PSMC5, BRD4, IWS1, PGAM5, GSN, HMGCS1, NUP50, ROCK1, UBAP2L, BICD2, ERCC5, COX4I1, FAM120A, LRRC47, ADD1, TRIM33, RANBP3, BCLAF1, HNRNPA3, KPNA4, PRRC2A, BOD1L1, PFKP, GABPA, IST1, DHX30, RSRC2, ABCC1, ARID2, CCDC86, HAUS5, ARFGEF1, LMNB1, CWC22, CIAPIN1, CNOT3, TARDBP, KIF11, U2SURP, EIF3J, BOP1, CHMP7, RBM8A, GRAP2, HSPA8, DNAJC8, PAK2, TXLNG, LRSAM1, RANBP9, ILF3, DOCK10, PPAN-P2RY11, PPM1G, ELF1, ALYREF, STAT1, UBE4B, GNL1, WDR70, STRN3, XRCC4, CTBP1, IARS1, MKI67, CFDP1, BCL11B, MYBBP1A, NCAPH, HCLS1, IGF2BP1, LIG1, LTV1, CWC27, LBR, CGN, C9orf78, RPL4, GINS4, CHAMP1, NUP98, TMX2, TYMS, CDK6, WDR33, ZNF24, BUD13, PPP1R12A, DOCK7, CCDC6, CLASP2, SMC2, ITCH, SNAP29, SEC24B, RBMX, THRAP3, HTT, BRD1, RCSD1, HAUS6, DDX51, PSMC1, GRIPAP1, ADNP, HSPA4, EVL, CAPRIN1, KTN1, NBAS, CPSF7, PPFIA1, SEC22B, RPS10, STK24, SRPK1, INTS13, PABPC4, WDR44, AAK1, AKAP8, NCAPD2, ATXN2L, MED1, DDX39B, ARHGAP30, CTR9, INF2, PSMD1, TTI1, MAVS, HELLS, EEA1, RECQL, CD2AP, ZC3H14, FAM169A, SF3A1, PEX19, CCT2, PAXBP1, RNASEH2B, KIF2A, SET, PARP1, PTGES3, HDGF, NIPBL, HSP90AA1, HTATSF1, TELO2, THOC2, CDK5RAP3, MSN, EIF3G, XRCC5, XAB2, SMC1A, HMOX2, EPRS1, BAG6, RPS3A, UPF1, NAA15, ZC3H13, EIF4H, CUX1, REPS1, YBX1, DHX38, PSMC3, HNRNPH3, ESYT1, LCK, NELFCD, PCBP1, RAD21, DDX18, SMARCC1, CXorf38, LRRFIP2, PSMD4, CASP6, FMNL1, RASA1, SRP72, GTF3C1, TBL1XR1, G3BP2, EDC4, COPS6, ARHGAP45, SSB, ANP32A, UBXN7, YWHAB, TERF2IP, PABPN1, HSPH1, GOLGA3, ATP2B4, SRRM2, RTN4, EIF3A, MACROH2A1, NOP2, ABCF2, PDAP1, AKAP8L, RCC2, DRAP1, SF3B1, PRKAA1, EIF4B, NOP14, SERBP1, AP2A1, FERMT3, GMPS, DBNL, THOP1, VAMP7, NPM1, KIF4A, ACIN1, LMNB2, CDKN2AIP, POLA1, VAV1, FUBP3, KNOP1, PPP1CA, NCOA5, PABPC1, NCAPD3, TRIM28, UBE2O, TDP1, PPP6R1, LNPEP, TMPO, PDCD11, CCNT1, PSIP1, NSUN2, EP400, CASP3, RIPK1, MCMBP, CLTA, DDX27, ZC3H15, ATG3, TLK2, SEC24A, SRSF4, POLD1, NUDC, EIF2A, TTC1, UBE4A, CLASP1, SIX6, NCK1, SLC25A11, PSMC2, DHX37, POLR1G, GBF1, CSTF3, EIF2S1, WASF2, CHERP, GCN1, IMP4, ARHGEF2, NUFIP2, LAS1L, DHX9, BAZ1A, CEBPZ, PSMC6, MCM6, SCRIB, FUBP1, HNRNPUL1, KPNA2, BLM, ETFB, NSF, SSRP1, RRP12, EXOSC9, DHX15, ILKAP, RBM14, ACTL6A, KHDRBS1, CCAR1, TIMM50, HNRNPA1, NOL8, COPB1, DDX50, CHD1, HNRNPU, XPNPEP1, NASP, VPS4B, ABR, TRA2A, RBM25, CASP8, NAPG, DCAF1, STAT5B, PWP2, SASH3, PTBP1, STX12, MCM2, SNRNP200, DDX10, MFAP1, ZFR, RPS3, CCAR2, HNRNPL, MAGED2, HNRNPR, SCYL2, TXLNA, LRRFIP1, CCDC124, TFG, YWHAQ, GTF2B, CDC123, TP53BP1, SYMPK, GNL2, MICAL1, ETS1, UBA6, BAZ1B, IQGAP2, TRIP12, SRSF9, SAFB, MAP2K1, SUB1, RBM26, VPS13C, HNRNPA2B1, LARP1, USP47, SUPT16H, TASOR, NUP93, SART1, DBR1, G3BP1, ARCN1, SRSF1, INTS9, PTPRCAP, STIM1, SNRNP70, MTDH, RGS10, YTHDF3, PLCG1, EPB41, GOPC, PSMD12, ARGLU1, GAMT, THUMPD3, FXR1, AP3D1, U2AF2, BCAP31, TRMT1L, RANBP2, PRKDC, ZAP70, BRIX1, HSPA4L, KARS1, NCBP3, SF3B2, RPAP3, VIRMA, CPSF6, YWHAE, CDC73, RBM15, DCTN2, RWDD1, WDR36, HNRNPUL2, WDHD1, TBC1D15, HNRNPF, NUP153, SEC23IP, CHD4, SUPT6H, NAT10, RPL14, GPATCH4, WARS1, NT5C2, DDX5, VIM, PSPC1, GNL3, FANCD2, APBB1IP, SMARCA4, CEP97, ZC3HC1, MYO18A, SH3KBP1, STK4, GTPBP4, DDX3X, MCM5, ZGPAT, GIGYF2, RPL15, GART, TARBP1, HSP90AB1, RBM17, TAF15, RRM2, RALY, MACF1, EEF1G, ATAD2, STRAP, PSMD3, UHRF2, OSBPL8, DDX21, CLINT1, EIF5B, UBTF, GRK2, SATB1, DDX1, NCBP1, CAD, ATP6V1B2, USP10, SIN3A, PPP3CB, PLEC, PPP1R7, TCOF1, HDGFL2, CKAP5, HBS1L, NUP205, DICER1, DDX24, PKN1, CDC40, BTAF1, C1orf35, DNMT1, DOCK2, DCTN1, SLC12A2, DTL, GEMIN5, RPL12, RIF1, UBR4, RAB11B, ARHGAP1, MYH9, OGFR, TOP1, SRRT, NKRF, COPA, EIF4G1, YBX3, CACYBP, WNK1, RPRD2, ABCF3, SYNE2, EFTUD2, SNX2, HEATR3, ARPC5, NONO, ELOA, PRPF31, CNOT1, MCM4, SPAG9, GAPVD1, MLH1, IMMT, RASAL3, SMARCA5, CDK11B, SMARCE1, LARP7, ANP32B, PRPSAP2, EIF4A1, AP2B1, CUL4B, CAMK2G, DYNC1H1, ZNF638, DNM2, CAND1, SAE1, PRKAR1A, RPL13, ATAD1, PUS7, TDRKH, RPL7A, NHERF1, KHSRP, NXF1, RPA1, DHX8, PRDX6, EIF2D, POGZ, DNAJC9, VTI1B, NUCLEOLIN, RPSA, SMC4, PQBP1, PARN, VPS4A, BID, STX7, NEK9, CASP2, MDC1, EIF3F, HNRNPA0, ADAR, PSMA5, NELFA, NMT1, LRBA, ZC3H11A, SNX12, COPB2, AHCYL1, RB1, KPNB1, SPN, PCM1, POLD3, ACBD3, MATR3, CARMIL2, PHIP, PHAX, DYNC1I2, LYAR, SUGT1, MTA1, GPKOW, XRN2, AHSA1, NCAPG, UTP14A, YARS1, PNN, GCLC, HNRNPK, SCAF11, CDC27, PLRG1, RRP1, PSME3, CTDSPL2, RBM39, SPTBN1, NACA, DFFA, MTA2, FNBP1, BMS1, ARHGAP4, IRF2BPL, FXR2, DKC1, AHCTF1, USP5, KPNA1, GAK, HNRNPH1, PYM1, DBN1, RIOX1, RBM28, TOR1AIP1, SYNCRIP, SND1
Column: supp_M112.024679_mcp.M112.024679-3.xlsx-All_Candidates_Incl_Site_Info-Gene_Names
Caption: Suppl Table S1

Genes (235): ADD1, PPP6R1, CDK11B, VTI1B, FUBP1, EVL, YTHDF3, WASF2, PRPSAP1, EEF1G, MATR3, CDC73, SPTBN1, MCM6, HSP90AA1, CAD, PSMC1, LRBA, PSME3, NAT10, MCM4, STX7, ARHGAP4, ABCC1, SMC4, NOP2, GPKOW, MAVS, STK24, TRIM28, SMARCA5, ROCK1, SMC2, AP2A2, DHX37, NUP93, DDX21, LMNB2, CCDC6, GRIPAP1, HSPH1, NUP153, INTS13, ATG3, GCLC, HSPA4L, CPSF7, ARHGEF1, RASA1, PRPSAP2, RBMX, VIM, CPSF1, ESYT1, RBM14, HNRNPK, LARP7, TFG, SATB1, PSMA5, RBM26, EEF1A1, CLASP1, NOP14, CAND1, RBM17, DOCK2, DHX8, LRRC47, ABCF1, TARDBP, COPA, PAK2, STAT1, PCBP1, ZNF24, PWP2, PLRG1, MICAL1, SSRP1, BTAF1, EFTUD2, LARP1, AKAP8L, PPAN-P2RY11, ARCN1, PRDX6, RCSD1, UBTF, RASAL3, NCAPH, USP5, YTHDF2, CKAP5, ARHGEF2, RANBP3, THOP1, DKC1, CCT4, EIF3A, RBM28, TELO2, CHD4, ARMC10, HDGF, THRAP3, BUD13, SF3B2, PPM1G, EIF3G, CHAMP1, EIF3B, G3BP2, ATP2B4, GNL1, SPTAN1, TYMS, MAGED2, LAS1L, DDX1, CCT2, MAP2K2, DDX51, BCL11B, ELF1, NCAPG, SERBP1, VPS13C, ILF3, ADNP, GART, NCAPD2, UBE2O, MACROH2A1, RANBP9, DDX3X, CDKN2AIP, BAZ1B, DHX30, EIF5B, PTBP1, KTN1, SF3B1, DYNC1I2, TNPO1, DNM2, PPP1R12A, TBL1XR1, RBM39, CDK5RAP3, RBM15, BCAP31, SF3A1, HCLS1, ALYREF, G3BP1, HNRNPH1, KPNA2, PKN1, LMNB1, KPNB1, ABCF2, DHX9, AP2A1, DTL, RAD23B, SART1, CACYBP, PRPF31, CCAR2, CDC27, U2SURP, CSTF3, POLD3, HNRNPU, ACIN1, COPB2, SMARCA4, MTDH, RRP1, NCAPD3, MCM5, SRP72, CLTA, AP2B1, HTATSF1, SH3KBP1, U2AF2, SAE1, PARP1, CLASP2, CDC40, TMPO, SND1, TRIM33, FUBP3, DOCK7, MTA1, ZC3H11A, TDRKH, FERMT3, GABPA, NAA15, BRD4, EIF4G2, MYH9, INTS9, PABPN1, AHSA1, SRPK1, PSMC5, RB1, EPRS1, FNBP1, DNMT1, HNRNPA3, CCAR1, KIF11, ACTL6A, RCC2, LYAR, SMARCC1, PSMD12, SAFB, TTI1, GAPVD1, FAM120A, EIF4G1, SNX2, SMC1A, SUPT16H, GTF2I, WDR36, YARS1, POLR1G
Column: supp_M112.024679_mcp.M112.024679-3.xlsx-Substrates_M1-M3-Gene_Names
Caption: Suppl Table S1

Paper: PMC3650350
